Paper: PMC11271499
Source: Rummagene, which extracts columns of genes from supplementary tables. Genes are given as human symbols even where the study used another organism, and not in the table's order.

Column: 41526_2024_419_MOESM1_ESM.pdf-0-Target
Genes (5): NNAT, PLN, RYR1, SLN, SOD1
